Paper: PMC7709432
Source: Rummagene, which extracts columns of genes from supplementary tables. Genes are given as human symbols even where the study used another organism, and not in the table's order.

Column: 12885_2020_7640_MOESM1_ESM.xlsx-Sheet1-Supplementary_Table_1_Target_genes_of_the_comprehensive_genomic_analysis
Caption: Lifecode Health, which was designed to detect variants in 53 cancer-related genes (Supplementary Table **1**)  Additional file 1: Supplementary Table 1. Target genes of the comprehensive genomic analysis
Genes (9): ABL1, BRCA1, ERBB2, GNA11, KIT, MTOR, NRAS, PTPN11, STK11

Column: 12885_2020_7640_MOESM1_ESM.xlsx-Sheet1-Unnamed_2
Genes (9): AKT1, BRCA2, ESR1, GNAQ, KMT2A, MYC, PDGFRA, RB1, TET2

Column: 12885_2020_7640_MOESM1_ESM.xlsx-Sheet1-Unnamed_3
Genes (9): ALK, CDKN2A, FGFR1, HRAS, KRAS, MYD88, PDGFRB, RET, TP53

Column: 12885_2020_7640_MOESM1_ESM.xlsx-Sheet1-Unnamed_4
Genes (9): ASXL1, CTNNB1, FGFR2, IDH1, MAP2K2, NF1, PIK3CA, ROS1, VHL

Column: 12885_2020_7640_MOESM1_ESM.xlsx-Sheet1-Unnamed_5
Genes (9): ATM, DNMT3A, FGFR3, IDH2, MET, NOTCH1, PIK3R1, RUNX1, WT1

Column: 12885_2020_7640_MOESM1_ESM.xlsx-Sheet1-Unnamed_6
Genes (8): BRAF, EGFR, FLT3, JAK2, MPL, NPM1, PTEN, SMO
